Paper: PMC4418573 (part 1 of 2)
Gene lists read by software from the paper's tables and supplementary files (Rummagene). Names were converted to human gene symbols, whatever the organism studied; row order is not kept.

Column: pone.0124555.s004.xlsx-Table_A-Gene
Caption: miR-141 and 2195 and 26 predicted and validated mRNAs for miR-200a were specified, respectively (**S2A**)  In-silico analyses on targets of miR-141 and miR-200a.Table A shows predicated and validated targets of miR-141, using miRWalk and miRTarBase databases respectively. Similar data are shown for miR-200a in Table B. Common targets of both miRs are shown separately in Table C. EST profiles of miR-141 and miR-200a which contain predicated and validated mRNA targets of miR-141 in thymus and lymph node are shown in Tables D and E respectively.(XLSX)  Click here for additional data file
Genes (2174): THBS1, LAIR1, TCF4, DOCK4, FBXO41, FZD4, DNMBP, ATM, DNAJC13, FRAT1, BICRAL, POGLUT3, EDRF1, ARMC7, ERP29, SLC35B4, IRS4, CORO1C, NBPF3, PHLPP1, MED13L, IGF2BP2, NEDD4, PCSK1, ZCCHC24, ADAMTS14, PRPSAP1, RETSAT, IGF2BP3, GRHL2, ASCC3, DYNLT5, OXTR, BRD4, ZNF641, GPR55, KHNYN, BNC2, THBD, PLAG1, PTGES3, IL20RB, KATNIP, ADAMTS18, GPR88, INTS2, NUDCD1, WDR33, LMO3, CD163, ANKLE2, TMEM38B, SIAH2, CHIC1, SCARB2, RSPO2, RBM3, SOBP, CEP120, IGHMBP2, OSBPL1A, SLC16A1, AQP10, DLC1, G6PC1, UBASH3B, IFFO1, FLT4, FAM91A1, CHKA, PPP1R12A, AFF4, ZNF549, CMPK1, PLEKHA7, COPRS, RCSD1, KIAA1217, XPR1, STK3, DOLPP1, GIT2, OSBPL11, CHSY1, FAN1, DCK, PDS5B, KLHL31, UTP3, KLF12, CD80, GORASP1, RAB14, DORIP1, SEC61A1, BRSK2, AJAP1, ADPRH, ZCCHC3, MALT1, ZC3H6, NLRC5, PRKAR2B, GLCCI1, IDS, TLX1, B3GALT6, CCDC28A, SLC45A2, SGMS1, RFTN1, ATP6V1B2, KMT2A, WDR1, WDR44, TPD52, SKAP2, FOXA1, LPL, SIAH1, CREB5, FOXJ3, CXCL5, SLC29A3, WFDC13, TSEN2, PFKM, AEBP1, PCYT1B, CLN8, ADAM9, SNAPIN, SULT1C2, AKAP11, SNX33, DUSP19, ANGEL2, PPM1L, SYNC, ITGA4, ZMPSTE24, GET1, BDH2, NAP1L4, DARS1, AOC2, TIMCC, PLXDC1, EMP1, ABHD4, APPBP2, ZBTB6, SUPT20H, GBE1, ADRB1, VPS26B, LRRC27, PCYOX1, CLEC16A, GALNT6, NEXN, ANGPTL1, HIPK1, CLXN, RAB22A, MAP2K7, DKK2, PCK1, AQP8, PRRT2, CDC14B, ATP11C, NUDT13, ABCC1, POLL, ADAT2, PAPLN, ZNHIT3, IFIT2, FZD8, CTNND2, GOLM2, OXSR1, WNK1, ARHGAP28, INIP, SGK1, MC2R, GPR3, MIB1, GLIS3, SIDT2, FOXP1, LGI2, PDPR, RAP2C, ZC3HAV1, IFNA8, ARL3, ASAP1, ZNF248, ELOVL4, ST3GAL6, E2F2, MAL2, BMPR2, JAG1, EDEM1, DIS3, WARS2, SPG21, PAQR9, AKAP6, MARS2, DBT, MBL2, MORF4L1, STX16, SRBD1, PTCH1, CHM, LRP1B, ZNF618, TNFSF4, MYH10, CDCA8, ZNF654, LHX6, DMRTC2, AIPL1, SERAC1, NDNF, RBPMS, NOTCH2, FBXO45, LIF, ZNF19, THSD7A, MFF, ZNF678, RPH3AL, WIPF1, GPD1, DEK, PDS5A, PEX12, GDPD1, PDCD4, WDR26, TTC33, RABGAP1, SCD5, DCP2, B3GNT5, LYPD6, ZFR, GLRX5, GNA12, BAG5, RICTOR, RAB42, TNFRSF8, ITGA11, KMT5B, DSEL, PAG1, MOB3B, MTMR9, ADAMTS9, FOSB, DHX33, YPEL5, VDAC3, ATAD1, APLF, NLGN4Y, KIF3C, CDC42, AREL1, MSANTD4, ZNF785, SLC35F6, INCENP, SLC16A2, SYNE3, LRATD2, RFT1, KCTD12, USP53, ENTPD7, SYT15, CCDC6, HOXC13, PKIB, POMT2, GYG1, SESN2, TMEM154, DCTN5, SIKE1, NAMPT, MAN1C1, H2AZ2, PTHLH, DSTYK, CASKIN1, RYK, ZNF677, RRP15, CADM3, GABPB2, ZNF491, MEGF10, FLI1, TBC1D1, POLR1D, RSPO1, PEA15, SCN2B, SACM1L, DNAJB6, ALDH1B1, CXCL2, CDH17, GTPBP4, CFDP1, SVIL, PNPLA6, ELAVL2, ZBTB34, ALPP, ICAM1, RFX2, FOXN3, STEAP2, RNF4, ARNT2, SYN3, STIMATE, KDM2B, TICRR, DNA2, HOPX, NREP, KCNIP4, MACF1, FBXL7, NOM1, FAP, FYRD1, FMO3, FEM1C, BAP1, NUP43, RIOK3, SPN, CREB3L2, ZMYND19, MSRB3, RAB30, NKIRAS1, SEC11A, SNRK, XPOT, RNF44, CDCA2, OSBPL10, STC1, G3BP2, TNS3, IGDCC4, ZNF180, ZNF740, CRMP1, KBTBD11, ASXL2, MITF, AGT, MTF1, QKI, SH2B3, AK2, RIMS1, FIGNL1, CDH10, SCML4, MBNL3, PSMD9, SNAP29, MAOA, SLC26A2, FOXJ1, PPP1R13B, PI15, VAC14, SPG7, KIAA1328, NRIP1, TRIM35, PARP2, SPRY4, STAT5A, LGALSL, DARS2, FRY, C21orf91, RALBP1, TTBK2, SMC2, TYW5, CLN5, NAP1L3, KIF1C, ZNF649, SON, DKK3, SPRED2, EPHB1, PHF13, MDGA1, OAZ2, SLC1A1, ZNF547, TMEM52B, SPRED1, IGF2BP1, KGD4, PAPPA, PIP5K1A, ACAD8, KHDRBS2, UBE4B, YOD1, SYT4, SQSTM1, CCDC39, CPEB2, TFAP2C, C2orf42, CLCC1, INSM1, STK38L, LAMC2, ZNF592, CSMD1, PDPK1, PRKCE, UBL4A, LEP, PTGIS, APBB2, MED26, SLC25A42, FBXL20, PLEKHF2, NPY1R, TRPA1, BACE1, CNTN2, TMOD3, KPNA4, PAFAH1B2, MRPL28, THOC2, TBC1D4, YKT6, TTLL11, HADHB, ZNF230, LACTB, GDA, TBR1, ADD3, EGR2, PRKD1, MBD5, ZNF100, WDR91, DCTN3, MX1, LENG8, CEP20, GRB2, NECAB1, SLC25A14, RAP2B, PDGFD, NFKBIA, ZC3H4, OLIG1, PGBD5, YTHDF3, FAM24A, SREK1IP1, TADA3, PRELID2, HOXB5, ZC3H12B, ANKDD1A, EIF4EBP2, SLC10A2, RHOBTB1, FOXC1, TCHP, CSNK1A1, SIM2, MRPS25, ATP6V1C2, RNASEL, GIGYF1, LEPROTL1, TM9SF3, LMBRD1, TAC1, ASAP2, CARD8, PRPF38A, LYPLA1, DICER1, KAT6B, FAM107B, CNNM4, SURF4, SYS1, ACSL3, UCK1, ADGRL2, OGFOD1, RPRD1A, GOSR2, EPB41L5, FAM9A, TMEM127, PER3, OSBPL3, TRIM33, SULF2, UBE2Z, SIM1, TMEM121B, FBXW11, CTBP2, LRRC2, SLC36A4, CYP26B1, SMUG1, EMSY, BCL11A, TMEM181, LRRC3, ZPLD1, CDKN3, CES2, NUB1, ZMYM1, EXOSC2, SAXO6, ADAM23, NEURL1, CERS6, CEP43, NCAM1, FUBP3, ARIH2, ACVR2B, CAMK1G, LIX1, IL20RA, NUP50, ADGRL3, SAMD5, PRKCA, KLF9, MAP4K5, PAQR5, SRP14, ZNF81, ZC3H14, TKFC, PMCH, ZCCHC14, SLC35F2, CYP3A4, CFAP46, AFF1, SYT6, PRDM1, KANSL1L, GNPDA1, CCDC125, TMEM123, CALCR, HAS3, PIKFYVE, ZBTB24, TENT4B, SDHC, GORAB, RWDD3, TOMM7, FUT9, TERF2IP, ST3GAL5, ACKR5, SLC30A8, PTPRU, RAB36, SLC35A1, FRAS1, HSPA13, KCTD3, CHD6, ADCY7, BMP1, ESPL1, CBR4, TK2, DCUN1D4, FBXW7, MSL1, GATB, MLX, TRAM1, EPHA7, SLC17A6, CDC25B, FTO, GRK2, WDR31, TTK, PAFAH2, HMG20A, HSPA4L, SYPL2, PAK2, ATG16L1, IL12B, UBE2G1, RAB11A, CASQ2, DZIP1, PRRC2C, SYT11, SLC25A47, EXOC5, CLCN6, CUL3, TMEM209, ST13, SWAP70, QSER1, FIZ1, BCLAF1, CDH12, SHE, TTLL7, CDK19, JAM3, COA3, PATJ, RCOR1, TAF5L, CYP3A7, GRM6, GNG2, UNC13C, NXPH4, CFL2, SEL1L, SLC25A31, NMNAT2, TDRD6, SOX1, PKNOX1, GFOD1, TOP3A, NR3C1, MYORG, STK32B, MMP25, ABRAXAS1, PTGER4, VPS26C, CLIP2, EAPP, MXD1, DPY19L1, CTNNA1, LHFPL2, QSOX2, GPM6B, RAB11FIP1, TSHZ3, SLC23A2, PYGO2, JUN, PURG, SDR42E1, MFN1, ABCB10, VTA1, UTRN, ACTA1, ACVR1C, ZNF12, PERP, AP2B1, PTPN11, ZNF275, CEBPG, ASB13, ACOX1, MARF1, AQP4, DOCK10, UNC5C, DPYSL3, TMED9, SLC6A1, ACE2, ZNF609, COX8C, MSL3, ENAH, U2SURP, SMC5, IGSF6, ZNF800, DLG3, SNX30, ERC2, FCRLA, DRD2, PRMT6, WASF3, DGKQ, ASXL1, UBA6, TNFAIP6, SS18L1, PDGFA, TBC1D9, ZNF629, TMEM35A, CD28, SNTB2, SHISA2, WNT5A, PITPNM2, CLOCK, LUC7L3, TRIM36, HABP2, TMEM168, TMEM132B, CYP2B6, SPATS2, GATA6, HNRNPF, UBXN8, NR2E1, POLR2L, MSH2, CD47, DMWD, POT1, GATD1, HORMAD2, ERBB4, ABCA13, PITPNA, POU3F2, PTPRE, MRPL42, ACP2, ZCWPW2, KIDINS220, STXBP1, TRAPPC8, KIF21B, ZYG11B, GLS, PMP2, MYRIP, SPATA6L, ARHGAP24, ZRANB1, SYNGR1, TMF1, POLR1B, ZNF211, RNF122, UACA, TNKS2, ZWINT, NFAT5, SYNJ2, PRSS23, MKNK2, ZKSCAN2, MCOLN3, ZNRF1, SHB, LRRK2, APC2, DIPK2A, DESI2, TNKS, TMEM42, PDCD2, ATP6V0D2, ZNF346, B4GALT5, PHF21A, TM4SF1, HOXC8, SHROOM4, KLHL8, SRD5A1, TSN, SIRAL1, SIK2, SAYSD1, SLC29A2, UBE3A, NAALADL2, ZXDC, ABCC12, SNRPD1, RPL22, ENTHD1, TAF4B, CDKN1B, JMJD1C, COG5, OLIG3, HOXC9, CD93, EXOC8, CHPT1, CYB561, IL36RN, PCBP3, TRAM2, MAP3K7, LRRC40, SLC16A7, FNBP1L, E2F4, SLC15A4, MSL2, CDK6, KRT82, ATRN, EMCN, LRATD1, GABRR1, GPHN, SMC1A, PDLIM1, PLCXD3, MAP2, CYP1B1, PCOLCE2, PHC3, COPZ1, VSTM2L, ZBTB33, GALNT10, SORBS1, LNPK, ETV7, NAT9, DCUN1D3, LCP2, ZNF518A, YTHDF2, OSBPL9, RAD9B, TXLNA, PRDM4, GNB4, SHC4, SOCS6, NUP98, RGS16, TEX261, CDCA4, SPOCK2, AHR, ZFP1, COQ7, RHEB, CSTPP1, KLHL7, GNG12, GMFB, SAR1A, SVBP, AHI1, LPP, SRGAP1, SLC19A2, TMEM192, ADHFE1, BTBD1, ST8SIA2, ANKRD50, BAHD1, SDC2, ZNF638, EEF1A1, MAGI2, TMTC2, PPFIBP1, SLC17A8, TRHDE, ATP8A1, BCL9, MAP3K3, CEACAM7, TET1, GNA13, MATR3, HTR7, VIPAS39, CELSR1, MACO1, TAB2, RYBP, CMTM6, KLHL28, RNF20, KCNIP2, NPAT, ARPC5, CRACD, YJU2, IMPACT, TMEM245, ATG7, WDR41, PASK, DIP2B, MAGEC2, PLXNA4, SLC6A17, TRIM67, FNDC9, UBE2K, RAPGEF5, NELFCD, POU4F2, KCNJ13, ZFP3, KRT80, RNF38, PYGB, NSD2, SUSD2, HPCAL4, TRUB1, PRKCI, COX18, ZCCHC2, STAT5B, ZNF407, TBC1D9B, RNF11, NECAP2, AGA, NFASC, LYSMD4, MESD, LOXL1, MCM3, ZNF420, MAGEB4, FAM111A, CDK13, SLC20A2, SLC25A46, IBA57, BKGD, RMP64, ADRA2A, ACVR2A, KCNA7, ABL2, STXBP5, CRAMP1, FBLIM1, STRIP2, ARK2N, ELF2, VPS37A, ZNF24, ZNF655, UPRT, SH3BP5, NRP2, BPTF, SLC26A7, ARHGEF10, RNF7, PRKD3, MAP4, MSN, LIN28B, IRF6, ANO6, FOXA2, PDZD2, NRXN1, BMP8A, SNX27, FGFR1, ZNFX1, NOC2L, NIPAL4, SLC5A3, ITGA6, MED7, CD209, OLFML3, AP4E1, ZNF488, ENHO, TNS1, KCNJ2, EXTL1, RUNDC1, PYM1, SLC6A14, PAX3, TOMM20, TMEM17, ZNF608, GLDN, VSX1, L2HGDH, ELOVL2, ZNF660, METTL16, SOX5, WDFY2, CRIP2, CPSF4, INSYN2A, SPRYD3, TM9SF4, GLCE, MAP3K9, GNG7, RGS7BP, DENND11, ITGB8, TSPYL1, SLC38A9, COLGALT2, FRS2, GLB1L3, PLCB2, CELF6, SUMO1, CHD9, GCC1, C1orf50, SERPINB9, CD2AP, ZNF343, SHLD1, CREG2, PLEK2, TMEM255A, GPD1L, EPN2, MOB4, ACP1, CRKL, MCAM, XPO4, GALR1, NUFIP2, CSF3, ACO1, PDGFRA, STRN, PCDH19, GSPT2, PRC1, PLPPR2, RSL24D1, PEBP1, CMPK2, RBM15B, SPOPL, PECR, CPD, SEH1L, RAD51B, REEP1, SMIM7, FAM114A2, AP3D1, SH3RF1, CRLF3, ZFP41, NXPH1, SCRT1, KDM3B, MYLK4, RAB10, CSNK1G1, PDK2, CSNK1G3, H2AZ1, ZFHX3, KCNS1, TGIF2, CEP57, SIDT1, KIAA0408, GPR26, SLC16A14, CNTD1, FAM167A, SNX10, NF1, CMTM4, FCRL4, FKBP1B, CD244, HEYL, PLEK, REDIC1, JAGN1, NOVA1, SIPA1L2, BICDL1, CDC42BPB, ANKRD52, SLCO4C1, IL13RA1, SIGLEC1, SLC1A4, SPEF1, SNAP91, FAM24B, CYP2C8, SLC9A8, BMP8B, DIO2, RIPK1, MEGF11, TNFRSF11A, MON2, PHLDA1, WDR72, NDFIP1, TIAL1, LYRM4, PSMF1, E2F3, CA13, ARL1, CNR1, ATP8B1, ZEB2, PTEN, USP22, PCDH9, RABL6, KLHL18, VANGL1, PGRMC1, UBXN7, PCDH17, FGFBP2, KITLG, NETO2, UBE4A, KCTD11, FAM76B, ZNF91, ZFP91, JADE2, MIER3, RARB, ALS2, YPEL1, PANK3, STS, NECTIN1, ZC3H12C, SYNGR3, YRDC, CIAO1, INSL5, GOLGA3, DCDC2, TAF8, TJP1, CCND2, CHML, METTL4, FKRP, HDGF, C10orf90, LY9, JAZF1, DTD2, ADAMTS8, DHX40, ANKRD13A, GLRX, TCERG1, RAB31, LRRC18, PGRMC2, KDM4B, CCDC68, KLF5, HNMT, DTL, FEM1A, YTHDC1, MYO10, MAT2A, TRANK1, GNPNAT1, TMEM135, SDHD, YAF2, TMEM237, HGF, HEMK2, SSX2IP, USP47, COL4A6, ALKAL2, IRF2BPL, ZNF280D, ADORA3, KLHL4, SLC25A3, CSNK2A1, AAK1, SCHIP1, MMRN1, PCDH10, MAP2K4, ADNP2, PHETA2, PRND, NAP1L1, CDON, HSDL1, TYSND1, NAB1, LPGAT1, AZI2, KPNA3, SERPINB13, RAB27B, DLGAP2, AKR1D1, ATP5MG, PAQR7, RPL10, RBM24, LYRM7, MN1, CXCL12, GCC2, CCNT2, MTBP, MAPK1, EDA2R, GSE1, ABHD10, ZNF445, SZT2, RAB7A, HDAC4, GABARAPL2, CLASP2, ULK2, PPCDC, CGNL1, BMAL1, ACOT7, SELE, TCF12, ENPP5, HTATSF1, RBM47, SLC9A6, SLC30A7, ZSCAN2, HCN1, WWC2, ZFP37, UBFD1, TNFRSF10D, LMBR1, CACNA1I, PIK3R3, ZBTB39, KIF3A, GPR137B, TP53RK, SPIN4, GALNT13, KCTD2, CPSF6, PALD1, SLC11A2, DAPK1, ZNF589, BCLAF3, CES3, KLF11, NCBP1, CDCP1, DUSP1, NPTX1, PTP4A1, OSGIN2, PTPRC, PEX5, GID8, PPARGC1A, IL1A, CCDC186, GRK6, TESK2, MINDY3, ATP9A, MICU3, RIMS3, HLF, TFAP2B, FHIP2A, BCAP29, MRTFB, RANBP6, CBL, CXCL14, PLXNA2, PPP1R15B, TPK1, PLCB4, RBM46, THSD4, WNT16, MARK1, YWHAG, PEAK1, CDADC1, HTR2A, RSPO3, TRIM65, MPHOSPH9, ARHGAP19, PMAIP1, LGR4, AMPD2, ESRRG, COL22A1, MAP3K4, ATXN1, ARL4C, ZNF75D, SPON2, RB1CC1, SLC25A36, TGFBR2, FOXO3, TRIM25, FBXL2, ABCC3, RHD, S100A7A, MFAP3L, ATP6V1A, RPS6KA3, BBS10, MPP7, CTNNB1, PIGK, SUCLG2, ABCD4, MPL, RC3H1, EZH1, SSR1, FBXL19, ALPK3, ZNF764, COL15A1, IL1RAP, TRMT112, IFNLR1, CADM2, ATL1, NEK11, TPH2, ASH1L, HS2ST1, ACADSB, LPIN3, OLFM1, EXOC6, PLXND1, WDR43, SH3TC2, TMTC1, SMG7, ZNF528, RUNX1, PPP1R14C, SOX17, CALD1, SLC38A12, ERRFI1, DGKD, TWSG1, EREG, CACYBP, LATS2, SIX4, GABRG1, LILRA1, OGT, LAMC1, ZNF599, KIAA0319, CCDC93, MIS18BP1, LAGE3, SLC16A3, CAPN5, LETM1, DUS4L, SLC60A2, ANKRD10, ICE2, IER3IP1, INO80, DYNC1I1, SLAIN2, MTPN, B3GNT4, TTR, FAT3, TXNIP, FLRT2, ATF6, USP9X, SEMA6A, GEMIN5, SMYD5, STK35, CNNM3, GOLM1, COX20, THAP9, RNF13, PITX2, LAMTOR3, SCP2, GPR137C, FKBP5, VPS37C, MAPK1IP1L, CDK17, TMEFF1, ATF5, RAG1, OGG1, JOSD1, MBP, DNAJC27, NUDT12, MAK, CDC42BPA, SLC71A1, CELF2, NUMBL, GGCX, COL24A1, RMND5A, PTPRD, CUX2, MESP2, PIGM, RBM43, TMEM74, BEND3, APOOL, EVI5L, PCDHB10, SERTAD2, ZNF644, LAYN, NCK1, BCAT1, MTHFS, MAB21L4, RSAD2, MSR1, CISD2, CDK2, DDX5, CCNE2, ALPG, CCSER2, SLC6A9, TMED5, DLAT, SLC25A13, CHRNA6, KMO, IFNAR1, SLC25A27, FAM8A1, GDAP1, DNAJC15, RAVER2, RANBP9, LOX, TP53INP1, STX6, C3orf18, LPCAT1, FBXO7, SMDT1, UGP2, ATP6V1E2, METTL9, ZC3HC1, IPO9, PHACTR2, SS18, EGFR, CRACR2A, PALS1, TULP4, AVPR1A, SSTR1, TFRC, PRICKLE2, HS6ST3, GPR6, ANKRD29, KBTBD12, USP14, B3GNT2, CRNKL1, ITFG1, ELAVL4, SH3GL2, BHLHE40, TSPAN6, FAM20B, AGFG2, PPP2R2B, PPP1R21, ARFGEF2, CUL4B, VASH1, OTULIN, SP4, MEGF9, ALG2, POGK, UBE2Q2, PCNX4, KIF17, ITGAV, KLHL42, TADA1, OSBPL8, ZFAND5, KCTD20, NEXMIF, CTTNBP2, ATXN7L1, TMX4, SHTN1, ATAT1, SEC22C, FBXO3, MBNL1, FBXO40, ASTN1, RPL28, SLC39A10, RALGPS1, UBE2H, SOWAHC, GNB1, HCN4, DCAF4, NRP1, SDR16C5, VRTN, OSTF1, LDLRAD4, CALU, DNAL1, CHRNA4, LOXL4, CCNG1, LHFPL6, UTP15, ZNF770, MTMR10, SIAE, PRDM15, CFAP20DC, BCKDHB, IPO5, CNRIP1, ELMOD1, NEIL3, TENT5C, HMGCS1, RNF114, NDUFS1, TRAF5, KIF1A, NCOA3, CALHM5, NCAN, ZNF490, MYO5B, RDH10, ZNF33A, ARSD, GABRB3, UBAP1, AFG2A, NOL9, EML5, PLEKHH1, NPY2R, KEAP1, DUSP6, PTGDR, H1-0, SRC, FOXN2, AQP11, ZNF711, ZNF627, CREB1, TIAM1, DOCK1, FPR3, ALDH1A2, SVIP, SLC25A26, DNAJC8, MGAT4A, RHOH, GINS1, HTR2C, ZNF684, PCDH8, OPA3, HECA, MNX1, AKAP7, CUEDC2, SLC66A3, SGTB, MYBL1, KCNV1, ACSS1, DR1, GJC1, DNM3, RAB38, ADORA1, DCAF7, ZMAT4, CRK, MMD2, MMP16, IQGAP1, GSR, NADK, COG3, APLP2, ZBTB18, CIMAP3, CRTAP, TCERG1L, ZIC4, IRS2, SKA2, SRL, MKLN1, VASH2, IKZF1, RBM7, OR7D2, SMAD2, NRSN1, PEX5L, SLC35C1, SUCLA2, SENP7, PIGZ, MED1, BAZ2B, ERLIN2, SLC15A2, FAM9C, TOMM70, MIER1, YWHAE, KIAA1755, PF4V1, PRKACB, SPDL1, GAB1, PIAS3, CSTA, TAPT1, BNC1, SLC4A5, CDC14A, CRIPT, PIGW, COL11A1, PABPC4, CTCF, MEOX2, YY1, ZNF831, ZKSCAN1, RNMT, ZNF235, EEF1AKMT3, TP63, ANKFY1, SLC20A1, NET1, DUSP3, RBBP9, PCGF5, RNFT1, LONRF2, OR2F1, FGF13, RBMS1, ATXN3, CD274, FNDC3B, GNAI1, LEMD2, GABRA5, C1QTNF3, SLC30A10, GAB3, GATA3, MCL1, AXIN1, MAPK6, EPB41L4B, INSR, CFAP95, KRAS, PITPNB, FRMD4A, HECTD1, ATP6V1G1, LMTK1, PAK1IP1, GIPC2, TMEM248, ZNF418, ARAP2, FHIP2B, TNFRSF10B, MAP9, SEMA3D, PTCD3, CCDC85A, SEMA5A, PRKAB1, RAB11FIP2, BCL2L10, WDR37, MTSS1, C1orf21, DNAAF5, PPM1H, BRD3, ZDHHC21, DEDD2, SLC35E1, AHCYL2, NCKAP5, MVB12B, NSL1, FAR1, TLN2, PRDM16, DMTF1, GRK3, BEND6, RRM2, CARD9, EHD1, TMCC3, TMEM117, PRELID3B, DDX43, DHTKD1, BLOC1S5, F5, DDIT4L, SLC39A9, ZNF217, TBP, HDAC2, GNL3L, SLC25A16, CTDSP2, CD200, F9, PIN4, CDC50A, PROSER2, NECAP1, PLPP5, ARHGAP1, LTBP1, CAMSAP2, RET, CNGB3, GAS1, TGFBR3, CEP41, VAMP3, HTR5A, PGM2L1, JPH1, PTGS2, GON4L, RBM12, PDGFRB, CNP, TARS3, ABCE1, SLC18A2, CDC42EP3, ZHX3, PHYHIPL, KDR, C1orf116, BICD2, PGK1, ASB1, CBFB, ARID5B, FBRS, ADO, RAPGEF2, KLK13, TTYH2, TOP1, COX11, CREBRF, ATE1, ST3GAL3, HPS5, RTF1, ZNF502, CALCRL, TNFAIP3, CCDC80, DDX24, ZKSCAN8, PPARA, PARD6B, RSAD1, FANCM, NDFIP2, GLI3, GLI2, TFEC, LZIC, NAP1L2, PDIK1L, MTMR12, SLC25A29, ZNF345, CLDND1, SLC18A1, TRIM4, GGA3, BEND4, NFYB, MAP1LC3B, SNAP23, CDC25A, MED22, VGLL3, SCD, SUPT6H, DCTN6, ALKBH5, UGT1A6, TSPYL4, HOXB4, RGS18, MPPED2, SUDS3, UFM1, FUS, PPP3R1, PMEPA1, KSR1, SCAMP1, CNTN5, FST, AMOTL1, ALB, EEIG2, HSDL2, FMNL2, DDOST, GRSF1, RXRA, IPO8, PDE4D, NR5A1, SNX18, APOL2, HAUS3, SLC22A15, RAB8B, PLAGL2, POU4F1, PTGER3, ZNF507, SLC1A7, EEPD1, TXNDC15, BTNL3, GLYATL1, HMGB1, FRMD6, PDE3B, GAGE1, RER1, STX2, AGO4, ESRP1, ASB4, CYCS, COL4A3, WDR59, HNRNPAB, HIC2, SOX9, FAXC, KCTD10, ICOSLG, RAD23B, MLANA, TBX21, ZNF395, NR2C2, PHLPP2, GRIN3A, MAP4K4, CDV3, ZNF793, CPEB4, WDFY3, EDA, WAPL, SLC38A2, SFPQ, MIGA1, SNPH, COX15, WFS1, PPM1E, CAMLG, BTRC, SPRYD4, HOXA11, SLC7A2, NIPA1, FBXW2, TMED10, MAGEA1, RCOR3, ADH1B, SLC17A9, PRP4K, NKAPL, RPA2, MPZL1, ACTC1, UGT1A8, PPP2CA, SP1, PDGFRL, BAG2, ANP32E, RHOU, TCEAL2, NAA16, ZNF148, RFX1, L3MBTL4, ITGB3, DCX, LYSMD3, STAT4, PPHLN1, SERF2, MEAF6, FBXL3, C1GALT1, LRRC15, CARD6, MDFIC, MTUS1, LANCL1, UNC5A, SPRYD7, SLC35A5, MOSPD2, HTRA3, USF3, SYT9, B4GALT6, SNX22, SIRT1, RALA, GRM7, RFC2, ZNF606, MYT1L, GNPTG, BRMS1L, SRM, TYW3, GPC2, CYTH4, TRNT1, EPB41L3, SEMA3E, MAF, ZDHHC23, FECH, HSPA12A, PCGF3, NUFIP1, CHST6, GSKIP, RHOBTB3, LBR, GRPEL2, ACTR10, GULP1, DMXL1, ALDH1A3, AGO1, NUDT10, WDTC1, EHD3, MMAB, ARFGEF3, P2RX6, ZBTB41, RNF145, ARRDC4, ABCB8, CLPB, KBTBD6, CPS1, AVEN, S100PBP, MMP24, SRP72, RHBDL3, XPC, NAA50, ZNF512B, ZNF236, VPREB1, SELENOI, GPAM, SNRPB2, TRIM69, APAF1, MRPL44, MYO5A, MAP7D1, SOX11, SERPINE1, ATP1B1, VCL, CPSF2, PRDM10, TAF12, DNAAF6, PRKCB, UBXN4, ORMDL3, VPS13C, CSMD3, HEPACAM, ADCY9, RAPGEF6, EVI5, KHDRBS3, FOXP2, HLTF, UVRAG, PTPRG, CHD2, BACH2, TENM4, PAPOLG, ICMT, SMU1, RFX7, EIF2S3, RPS23, RAB5A, NAALAD2, CST9L, LIMCH1, XIAP, FOXK1, CDK2AP2, RNF169, SGCB, HS6ST2, MAP3K20, AFF2, CCDC47, SCAF11, TSC1, SEC23A, ZNF416, EPHA2, SLC26A4, SEMA3A, PAN2, LRRC1, ZNF830, EEF2K, LDB3, ENKUR, PPM1F, TGFB2, NCBP2, LPIN2, MISO1, SOCS5, CEP72, TMOD1

Column: pone.0124555.s004.xlsx-Table_A-Validated_targets_of_miR-141_miRTarBase
Genes (25): ACVR2B, PPARA, KLF5, BAP1, DLX5, CDYL, KLHL20, YWHAG, ZEB2, ELMO2, TGFB2, BRD3, EIF4E, UBAP1, ZFPM2, SFPQ, PTPRD, STK3, PTEN, WDR37, ERBIN, CLOCK, CTBP2, MAPK14, ZEB1
